Source: Rummagene, which extracts columns of genes from supplementary tables. Genes are given as human symbols even where the study used another organism, and not in the table's order.

Genes (508): ABCB4, ABCG1, ABI1, ABI3, ABTB2, ADAM19, ADCY1, ADM, ADTRP, AEBP1, AGAP9, AHDC1, AHNAK, AIDA, AIG1, ALDH1L2, ALDH2, AMOT, ANKRD33B, ANKRD6, ANXA2, ANXA5, APBB1IP, APOL2, APOL6, ARFGAP3, ARHGAP32, ARHGAP33, ARHGAP9, ARHGEF3, ARHGEF5, ARID5A, ARL4C, ARSD, ASB13, ASB2, ASPHD2, ATP2A3, ATP2B4, ATP6V0A1, AUH, B3GNT7, BABAM2, BATF2, BATF3, BCAR3, BCAS1, BCL6, BCL7A, BCL9L, BICDL1, BIN2, BLOC1S6, BTG2, C1R, C2CD2L, C3orf52, CABLES1, CADM1, CAMK1D, CAMSAP3, CASK, CASP1, CASP10, CCL25, CCL3, CCL4, CCL4L1, CCND2, CCR10, CCR6, CD1C, CD59, CD6, CD82, CD83, CDC42BPB, CENPV, CEP170B, CFAP57, CHAC1, CHCHD7, CHDH, CHPF, CHST10, CHST12, CHST15, CHST7, CIMAP1B, CISH, CLCN5, CLIC5, CLN8, CLNK, CLPTM1, COL1A1, COL24A1, COL9A3, CPEB4, CREB3L2, CRELD2, CRTAP, CSF2RB, CSGALNACT1, CTSD, CXCL10, CXCL9, CXCR3, CXCR4, CXXC5, CYB561A3, CYTH4, DAPK1, DCBLD1, DDHD1, DENND3, DENND5B, DEPDC5, DIRAS1, DNAJB11, DNAJC1, DNAJC3, DNASE2, DOK2, DOP1A, DRAM1, DTX3L, DUSP3, DUSP5, EDEM2, EFCAB12, EHD3, ELL3, ENC1, ENDOD1, ENPP1, ENPP3, ENTPD7, ESR2, ESYT1, ETS2, FAM114A1, FAM135A, FAM43A, FAS, FBXO32, FBXO6, FCER2, FCGR2B, FCGR2C, FCRLA, FEZ1, FGR, FHIT, FILIP1L, FKBP15, FLT1, FNBP1L, FUT7, G0S2, GALNT10, GBP1, GBP5, GCNT1, GCSAM, GFI1, GJB2, GLB1, GLIPR1, GLT1D1, GMPPB, GNA12, GNG11, GNPTAB, GPLD1, GPR68, GSN, GZMB, GZMH, H1-2, H2AC19, H2BC12, HAAO, HHEX, HILPDA, HIPK2, HM13, HOMER2, HOPX, HOXA1, HOXB2, HS3ST1, HSPA12B, HSPA1B, HSPA5, IFI35, IFI44, IFI44L, IFIT3, IFITM1, IFNGR2, IFNLR1, IGF1, IGF2BP3, IGFBP4, IGLL1, IGSF3, IL10RA, IL12RB2, IL13RA1, IL15, IL27RA, IL2RB, IL4I1, IL4R, INPP4A, IRF1, ISG20, ITGB3, ITGB7, ITM2B, ITM2C, ITPRIPL2, JAK2, JPH4, KBTBD8, KCNA6, KCNK12, KCTD12, KIAA0040, KIAA0930, KIF13B, KIF3B, KLHDC7B, KYNU, L3HYPDH, LAG3, LCP2, LDLRAP1, LGALS1, LHFPL2, LILRB4, LIMA1, LMCD1, LMF2, LMO2, LMO4, LMO7, LPAR5, LRCH3, LRIG1, LRP5, LRRC8D, LSR, LY75, LY86, LYRM4, LYSMD2, MACC1, MACROD2, MAL, MAML3, MANF, MAP2, MAP2K1, MAP2K6, MAP3K8, MAPKAPK2, MED23, MEF2C, MFGE8, MLC1, MMD, MMP17, MOB3C, MPZL1, MRPL44, MRTFB, MT2A, MTCL1, MUC1, MYDGF, MYL9, MYO1B, MYO5C, MYO7A, MYO7B, NAB1, NACC2, NCF4, NDFIP1, NDST1, NETO2, NEU1, NFIL3, NIPA1, NKG7, NME4, NR4A3, NR6A1, NREP, NSMCE1, NTN1, NUB1, OAF, OAS1, OAS2, OPTN, OSBPL10, OSTM1, OTUD7B, P2RX5, P2RX7, P4HA2, PALLD, PARP9, PDE4B, PDE4DIP, PDE7B, PDIA4, PEG10, PHC1, PHGDH, PHLPP1, PIK3CG, PIK3IP1, PIM2, PITPNC1, PLAC8, PLAG1, PLCXD2, PLD4, PLD6, PLPP5, PLXNC1, PMEPA1, PNMA1, PPM1L, PREX1, PRICKLE1, PRNP, PSAP, PSIP1, PTPN22, PTPRJ, PYCARD, PYGB, QKI, QSOX1, RAB6B, RABAC1, RALGPS2, RAP1GAP2, RAPGEF2, RASSF6, RBMS1, REEP5, RFC5, RGS3, RGS9, RHOB, RHOC, RIGI, RILP, RIN3, RIPK2, RNASE4, RNASE6, RNF125, RNF144B, RNF149, RNF19A, RNF213, RNGTT, RPP25, RPS6KA2, RRAGD, RSAD2, RTKN2, RUNX2, S100A11, S100A4, S1PR2, SACS, SAMD9L, SAMSN1, SARAF, SCAMP5, SCARF1, SCN4A, SDF2L1, SEC24D, SEC61A1, SELENOS, SELPLG, SETX, SFT2D1, SGPP1, SH3BP2, SH3BP5, SH3RF1, SIDT2, SIGLEC6, SIK1, SIPA1L3, SIRPA, SLA, SLC12A4, SLC15A4, SLC16A9, SLC1A4, SLC29A3, SLC30A4, SLC35B1, SLC35F6, SLC37A2, SLC37A3, SLC39A7, SLC43A2, SLC47A1, SLC66A1, SMC6, SMIM14, SNTB1, SOD2, SOX12, SOX4, SPECC1, SPIN1, SPRED2, SPTY2D1, SQSTM1, SRI, SSTR3, STAG3, STAT1, STAT2, SUN1, SUOX, SYNE3, SYPL1, SYT17, TAGLN, TBC1D17, TBC1D4, TBC1D8, TBX21, TBXAS1, TENT5A, TENT5C, TET3, TFPI2, TGFBR2, TGIF1, TIE1, TIMP1, TLE3, TLR1, TLR7, TLR9, TMEM120A, TMEM184B, TMEM208, TMEM214, TMEM273, TMEM38A, TMEM71, TMOD1, TNFRSF8, TNFSF10, TNFSF8, TOR3A, TOX2, TP73, TPRG1, TPST2, TRABD2A, TRERF1, TRIM14, TRPM2, TRPM4, TSPAN13, TSPAN14, TSPAN17, TUBB4A, TVP23A, TYMP, UBE2QL1, UVRAG, VANGL2, VCL, VSIR, WDR91, WFS1, WHRN, WIPI1, XAF1, XKR8, XRN1, ZBP1, ZBTB38, ZBTB8A, ZCCHC7, ZHX3, ZNF281, ZNF286A, ZNF629, ZNF697
Column: elife-41641-supp1.xlsx-diff_clusters_geneRpkm_exon_sig-SYMBOL
Caption: from 3 independent paired day 6 Be1 and Be2 co-cultures and performed RNA-seq analysis (**Supplementary file 1**)  RNA-seq analysis of in vitro generated IgDnegCD27neg BDN Be1 and Be2 cells.RNA-seq analysis of sorted IgDnegCD27neg BDN Be1 and Be2 cells isolated from Th1/BN and Th2/BN co-cultures. Data are shown as rpkm values from 3 independent Be1 and Be2 co-cultures that were set up with donor-matched sets of allogeneic BN cells and in vitro polarized Th1 or Th2 cells. Log2 fold change (Be1/Be2), P and FDR values reported

Genes (343): ABHD17B, ABHD4, ABHD6, ABR, ACP3, ACSL1, ACSL4, ADAM15, ADAP1, ADAP2, ADARB1, ADGRE1, AGO4, AGTPBP1, AICDA, ALDH3B1, ANO8, APLP2, ARFGAP3, ARHGEF10, ARL4C, ARL4D, ASAH1, ATF3, ATG3, ATOSB, ATXN1, B4GALT5, BCAR3, BCL11B, BCL6, BHLHE40, BLVRB, BTBD3, CA8, CAMK2D, CAMKK2, CASP1, CBLB, CCDC88A, CCNG2, CD101, CD14, CD164, CD19, CD63, CD68, CD72, CD84, CDC42EP3, CDK5R1, CEMIP2, CERK, CFP, CHN2, CIB1, CISH, CLEC2D, CLEC4A, CLN8, CMKLR1, CMTM1, CMTM3, CMTM4, CMTM6, COQ2, CORO1C, CPEB2, CPM, CPPED1, CREM, CSF1R, CST3, CST7, CTSB, CTSC, CUX1, CX3CR1, CYP51A1, CYRIA, CYTH4, DAB2, DAPP1, DGKH, DGKK, DNMBP, DPYD, DST, DTX1, DYNLT1, E2F7, EEA1, EEIG2, EGR2, EHBP1L1, EMP3, ENC1, ETF1, FADS1, FCGR2B, FCGR3A, FCRL2, FCRL3, FCRL5, FCRLA, FGD4, FGF2, FGFBP2, FGR, FNIP2, FOXO3, FRMPD3, FTH1, FUCA2, FZD3, GABARAPL2, GAS7, GBP2, GDA, GDI2, GIMAP4, GIMAP6, GLIPR1, GLRX2, GNAZ, GOLGA7, GPCPD1, GPD2, GPR137B, GPR18, GRAP2, GRN, GSTP1, H2AZ1, H2AZ2, HCK, HCST, HMOX1, HSPB1, IDI1, IFI30, IFNLR1, IL10RA, IL1B, IL1RN, INAFM2, INPP5F, INSR, IQGAP2, IRAG2, IRAK3, IRF2BP2, ITGAX, JAZF1, KCNJ11, KIF1B, KLF3, KLF4, KLHL2, KNL1, LAPTM4A, LCP2, LGALS1, LGMN, LILRB1, LILRB2, LIMS1, LIPA, LITAF, LRP1, LRP1B, LRRC25, LRRC32, LRRK2, MAF, MAP2, MAP3K8, MAP4K3, MAPKAPK3, MEF2A, METRNL, MIDN, MOXD1, MPEG1, MPZL1, MRPS27, MS4A14, MS4A7, MTMR12, MTSS1, MYL12B, MYLIP, MYO1F, MYO6, MYOF, NAAA, NACC2, NDRG4, NEB, NEK3, NETO1, NFATC2, NFIL3, NIPSNAP3A, NKG7, NOD2, NOTCH2, NPTN, NRCAM, P2RY13, PACSIN2, PAK1, PEBP4, PECAM1, PHACTR2, PHEX, PHF2, PLCL1, PLEKHO1, PLXNB2, PLXNC1, PLXND1, PPM1L, PPP1R14A, PRKCH, PRKD3, PSAP, PSD2, PTAFR, PTGS2, PTK2, PTP4A2, PTPN12, PTPN2, PTPN22, PTPRC, PTPRS, PTTG1IP, PXK, PYHIN1, RAB11FIP1, RAB3D, RAC1, RAP2A, RAPGEF6, RASAL1, RASGRP4, RASSF2, RBPMS2, RCAN1, RCBTB2, RDH10, RELT, REPS2, RFTN1, RGCC, RGS2, RIN3, RNASE2, RNF11, RNF144A, RTN3, S100A6, SAT1, SBK1, SCPEP1, SDC3, SEC61B, SECTM1, SERPINB1, SERPINB6, SERPINB8, SERTAD3, SFT2D2, SH2B3, SH3BP2, SIGLEC1, SIRPB2, SLA, SLC11A1, SLC12A8, SLC25A29, SLC2A13, SLC31A2, SLC37A2, SLC47A1, SLC7A7, SLCO4C1, SMIM14, SMOC2, SNTB1, SNX18, SNX30, SNX9, SOCS6, SOX5, SPATA13, SPRED1, SPRY2, SRGAP2, SRXN1, STAB1, SUSD1, SUSD5, SYK, SYT1, SYT11, TBKBP1, TBX21, TENT5A, TFEC, THEMIS2, TIGD3, TIMP1, TK2, TLR5, TMEM71, TMSB4X, TNFRSF19, TOX2, TREM1, TRERF1, TRIB1, TRIM8, TRPS1, TSPAN14, TSPO, TTC28, TTC38, TTYH3, TUBB6, UBASH3B, VAMP3, VNN2, WASF1, YWHAH, ZBTB32, ZEB2, ZFAND5, ZMAT3, ZNF25, ZNF385A, ZNF703
Column: elife-41641-supp2.xlsx-Sheet1-Sanz_DN2_Up
Caption: cells to the T-bethi DN2 population isolated from SLE patients (Jenks et al., 2018, **Supplementary file 2**)  Up DEG list from T-bet expressing BDN cells from SLE patients.RNA-seq analysis was previously performed (Jenks et al., 2018) on sort-purified T-bethi-expressing IgDnegCD27negIgG+CXCR5neg B cells from HD and SLE patients (DN2 cells). The DN2 Up DEG list is defined as genes that are significantly upregulated in SLE and HD DN2 cells relative to at least one other B cell subset (BN, switched memory or CXCR5-expressing (T-betlo) DN1 memory = cells)

Paper: PMC6544433
